Paper: PMC10652135
Source: Rummagene, which extracts columns of genes from supplementary tables. Genes are given as human symbols even where the study used another organism, and not in the table's order.

Column: main.nxml--Gene
Caption: Whites as the reference cohort. This investigation identified a total of 63 significant genes (**Table 1**)  Genes that displayed significant differences in variant frequency between a minority group and WhitesTP53PYHIN1ITGAMFBXW7PRPF8FOXO4PPP6R3SSX2IPOR10J3CENPEPHC2EYSZNF334SCN8AHERC6MRPL2CDCP1ZNF776ZNF252PIFT88OPLAHMCM3CPXM1QSER1KMT2DTRIM42FTSJ3MSL2SLCO5A1PREX2MAP10GOLGB1CSTF3ABCA5EFEMP1PDCL3VHLSMARCC2CASP8AP2POTEAARID1ACYP11B2CSPP1MROH5TARBP1SLIT2MYH4TRPC5SSH2LAMB4PTPRBMADDMICAL2SPINK5UACAANO6PIK3CAHAND2FBN2PPP1R3AASH1LROBO1
Genes (60): ABCA5, ANO6, ARID1A, ASH1L, CASP8AP2, CDCP1, CENPE, CPXM1, CSPP1, CSTF3, CYP11B2, EFEMP1, EYS, FBN2, FBXW7, FOXO4, FTSJ3, GOLGB1, HAND2, HERC6, IFT88, ITGAM, KMT2D, LAMB4, MADD, MAP10, MCM3, MICAL2, MROH5, MRPL2, MSL2, MYH4, OPLAH, PDCL3, PHC2, PIK3CA, POTEA, PPP1R3A, PPP6R3, PREX2, PRPF8, PTPRB, PYHIN1, QSER1, ROBO1, SCN8A, SLCO5A1, SLIT2, SMARCC2, SPINK5, SSH2, SSX2IP, TARBP1, TP53, TRIM42, TRPC5, UACA, VHL, ZNF334, ZNF776
